Source: Rummagene, which extracts columns of genes from supplementary tables. Genes are given as human symbols even where the study used another organism, and not in the table's order.

Genes (9): CCL2, CCL3, CCL4, CCL5, CCL7, CXCL1, CXCL10, CXCL8, CXCL9
Column: v1.xml-Table_V-4_hours

Paper: PMC4235956
